Paper: PMC10884844 (part 1 of 4)
Source: Rummagene, which extracts columns of genes from supplementary tables. Genes are given as human symbols even where the study used another organism, and not in the table's order.

Column: mmc1.xlsx-Tables1_Metabolic-related-Unnamed_1
Genes (122): A4GALT AACS ABCA7 ACO1 ACOT4 ACP4 ACSS2 ADCY9 AFDN ALAS1 ALDH1A3 ALG13 AMD1 AOX1 ATG4A ATP6V1G1 B3GNT4 BRK1 CA5A CACNA2D1 CALM2 CARS2 CASP10 CASP9 CCL26 CD80 CDC16 CDH5 CHST2 CNDP1 CPT1A CSNK1A1L CXCL10 CYP2E1 CYP2F1 CYP46A1 DNA2 DSE E2F1 EFTUD2 ENGASE ENPP2 ENPP3 EPHX2 F2 F2R FCGR1A GAL3ST1 GALNT4 GCK GGPS1 GGT7 GLUD2 GP1BA GRM5 HES5 HHIP HLA-DOA HLA-DRB4 HRAS HS3ST3A1 HS3ST5 IDH3B JMJD7-PLA2G4B JUN LNPEP LSM5 MAOB MBOAT2 METTL6 MLH3 MNAT1 MNX1 MPI MTHFD2 NAA80 NCAM2 NEIL2 NMNAT1 NPAS2 NT5C2 PATJ PAX8 PDHB PEMT PIGP PIK3R5 PLA2G15 PLCB2 POLR2G PPCS PSMD11 PTGFR QDPR RAD54L RPE RPE65 RPL35 SLC25A10 SLC27A5 SOAT1 SOS2 SRD5A3 SRM SRPRA ST6GALNAC4 STAT3 STX12 SULT1E1 SUV39H2 TAS2R60 TBPL2 TFDP1 TRIP6 TSC2 TUBA1A UGT1A10 UNC5B UQCR10 XDH XRCC4 ZAP70

Column: mmc1.xlsx-Tables1_Metabolic-related-Unnamed_2
Genes (140): AASDHPPT ABCG4 ACE2 ADCY6 ADCY8 AHCY AKR1C4 ALAS2 ALDH1B1 ALDH3B1 ALPP AP3B2 AZIN2 B3GALT5 B3GALT6 B3GNT2 B4GAT1 CA5B CACNB1 CALD1 CALM1 CALM2 CASP8 CASP9 CD4 CD80 CD86 CDC7 CHUK COL6A2 COX10 CPT1C CSAD CYP2E1 CYP3A5 DARS2 DLST DOLPP1 DTX3 E2F1 ECHS1 EGR1 ELK1 ENPP3 EPN3 EXT2 F2R FN1 FRS2 FZD1 GALK1 GALNT15 GART GCK GFPT2 GGT1 GLB1 GLUD2 GLYCTK GP1BB GPAM GRM4 GRM5 HHIP HLA-DOA HLA-DOB HLA-DRB5 HPSE HRAS IGF1 IMMP1L JAM3 KIR2DL1 KLHL13 LRP5 LSM5 LSS MAOA MAOB MAX MEF2C MPG MPHOSPH6 MRE11 NAE1 NDUFA5 NEUROG3 NOG NOTCH4 NT5C2 PAFAH1B1 PAPSS1 PCK2 PDHB PDIA4 PDSS1 PER3 PIGW PLA2G15 PLA2G6 PLCB1 PLCB2 PLXNB2 PMM2 POLD1 POLE4 POLR2G POLR2H PRKCA PSMD12 PTGER2 PTGFR RAF1 RPIA RPL23 SFN SGPP2 SLC27A4 SLC27A5 SORBS1 SOS2 SPHK1 SRM ST6GALNAC3 STAT3 STAT4 STX2 TAF1L TECR TNF TNFRSF13C TNFSF10 TNFSF13 UGT1A8 ULK3 UQCR10 VARS2 XDH XRCC3 ZAP70

Column: mmc1.xlsx-Tables1_Metabolic-related-Unnamed_3
Genes (152): ABAT ABCD1 ACADS ADCY8 ADCY9 ADI1 AFDN AGXT2 AKR1C4 ALDH1B1 ALDH3B2 ALDH9A1 ALOX5 ALPG APC2 ATP6V1G1 B3GNT2 BAAT BECN1 BST1 BUD23 CA6 CACNB2 CALM1 CALM2 CASP8 CAT CCDC6 CD80 CD86 CDC45 CDH3 CHPF CHUK COL6A3 COX8A COXFA4 CXCL10 CYP2J2 CYP3A5 DLST DYNLL2 E2F1 ECHS1 ELK1 ELK4 ENAH ENPP1 ENPP3 EPO ERCC4 EXT1 FGF9 GALNTL5 GCK GFPT2 GGA1 GGT5 GLA GLB1 GLUD2 GLYCTK GPD1 GSTP1 H2BC26 HGF HLA-DOA HLA-DOB HLA-DRB5 HMGCS2 HPD HPSE2 IARS2 IDO2 IFNA5 INPP1 IQSEC1 ITGAL KLRC3 KRT18 LIPG LRP6 LTA MALT1 MANBA MAOA MAPK8 ME3 MLH1 MTHFD2 MTREX NCAM1 NDUFA5 NOTCH3 NOTCH4 NR3C2 OR11H4 PAK3 PANK3 PCK2 PER2 PGK2 PGM2 PIAS3 PIGM PIP4K2B PLA2G2E PLCB2 PLPP3 PMM1 POLE3 POLL POLR2E POLR2H PPARGC1A PPP3R2 PRKCB PTCH2 PTGER1 PTPN11 RAD51B RAF1 RARS1 REN RPE RPL3 RPN1 RPS6KA6 RYR1 SF3A1 SFN SMUG1 SORBS1 SOS2 SQLE ST3GAL6 ST6GALNAC6 STAT1 STAT3 SULT1A4 TAF2 TFG TNF TNFRSF13C TYMS TYR UGT1A10 UGT1A7 UGT2B28 VAMP5 VWF WAS

Column: mmc1.xlsx-Tables1_Metabolic-related-Unnamed_4
Genes (146): ABCC12 ACADL ACADS ACADSB ACP6 ADCY6 ADCY8 AHCY ALAS2 ALDH1B1 ALDH3A2 ALDH9A1 ALG14 AMY2B ANPEP AOX1 B4GALNT1 B4GALT1 BIRC5 CA12 CA2 CACNB2 CACNB3 CALM1 CALM2 CASP7 CCL3L1 CD28 CD86 CHST1 CHUK COXFA4 CPS1 CREB3L1 CS CSNK1D CYP3A4 CYP4A11 CYP7B1 DGKZ DHFR DIAPH1 DTX3L DYNC1LI2 EBP EGFR ELK1 ELOVL5 ENPP1 ENPP3 EPHX1 FBP2 FTCD FUT9 FZD4 GADD45B GALC GALE GALK1 GALNT6 GAS1 GDF7 GGT1 GLB1 GLS2 GOSR2 GP1BB GPD1L GRHPR GSTT2 HGF HHEX HLA-DOA HLA-DOB HNRNPA1L2 HSD3B2 IDI2 IFNA4 IFNA5 IGF1 IKBKG IL9R IPMK IQSEC3 KLRD1 KNG1 LPCAT1 MAN2B1 MAOB MTOR MVK NBN NDST3 NDUFA5 NLGN3 NOTCH2 OR52W1 PARVA PATL1 PDHA1 PGK1 PIGN PLA2G10 PLCB1 POLD2 POLE3 POLM POLR2E POLR2F PPARGC1A PPCDC PPP3CC PPP3R2 PRIM1 PRKCA PRKCB PSMD13 PTGER1 PTGER4 PTPN11 RAF1 RPL3L SEPHS1 SLC11A1 SNAI2 SRP9 STAT1 STAT2 SULT1A3 TAB3 TAF4 TFG TNF TSC2 TXK UBA6 UGT1A6 UGT1A7 UPB1 UQCR10 WAS WASF2 XRCC1 XYLT1 YBX3 ZBTB16

Column: mmc1.xlsx-Tables1_Metabolic-related-Unnamed_5
Genes (156): AASDH ABAT ABCA1 ACADSB ADCY6 AGXT2 AKR1C4 ALDH1B1 ALDH1L1 ALDH2 ALDH3A2 AOC2 APC2 ARG1 B3GNT5 B4GALT1 BST1 CA4 CA7 CACNB3 CACNB4 CALCRL CALM1 CAT CCL3L1 CD28 CD33 CD80 CDH4 CDKN2A CHSY3 CHUK CLDN1 CMA1 COL5A2 COXFA4 CRY1 CS CXCL1 CYP2J2 CYP3A4 CYP3A5 CYP4A11 CYP51A1 DBF4 DGKE DNMT1 EGFR EIF4B ELOVL6 ENPP1 ERCC3 EXOSC4 F2R FGB FGF8 FN1 FZD1 FZD6 GAD1 GALE GALNT5 GBA1 GGH GGT1 GLB1 GLS2 GRK3 GSTP1 GSTT1 GUSB HADHA HES1 HGF HLA-DOB HLA-DRB3 HMGCS1 IFNA2 IFNA4 IGF1 IGF1R IL2RG INHBB ITGAL JUND KLRC1 LAMA1 LPGAT1 MACROH2A1 MAFA MAN1B1 MAOA MAP2K4 NCOA4 NHEJ1 NOTCH1 NOTCH3 NPY OR5AU1 PAPSS2 PDHA1 PDHA2 PDHB PDPK1 PFKM PIAS3 PIGS PLA2G2A PLA2G3 PLA2G6 PLCB1 PLCD1 POLE4 POLR1C POLR2E POLR2F PPP2R2D PPP3CC PPP3R1 PPP3R2 PPT1 PRIM2 PRKCA PRKCB PRPS2 PSMB11 PTGER3 PTPN11 RAD52 RAF1 RFC1 RFK RPL31 RPS6KA6 SF3B2 SFRP2 SGMS2 SLC12A2 SNAP29 SRP14 SSH2 ST3GAL2 STAT1 TAF7L TLR9 TNFSF12 TRIM25 UBE2L6 UGT1A6 UGT1A8 UGT2B28 UQCR10 VAMP2 VARS2 WNT3A XYLT1

Column: mmc1.xlsx-Tables1_Metabolic-related-Unnamed_6
Genes (159): AANAT ABAT ACADL ACADM ACOT2 ACP3 ADCY7 ADCY9 AKR1B10 ALDH1B1 ALDH2 ALG3 ANAPC1 ARG2 ARHGEF6 B3GNT7 BAAT BHLHE41 BIRC3 BIRC5 BTC CACNG1 CALCRL CALM1 CCL2 CCL3 CD80 CD86 CDK1 CHST11 COL6A1 COX7C CTSA CXCL1 DCTN6 DGKD DHCR7 EIF4E ELK1 ENPP6 ERCC6 FBP2 FGF7 FUT9 FXYD4 FZD4 GAD1 GADD45B GALNT16 GBA1 GBGT1 GCH1 GGT1 GLUD2 GMDS GMPS GPAM GRK2 GRK3 GSTT2 GSTZ1 H2AC1 HAO1 HGF HLA-DRB3 HMGB1 HPD HSD17B4 HSD3B1 HYAL3 IFNA2 IFNA5 IGF1 IL3 INHBC ITGAM JMJD7-PLA2G4B KLRC2 KRAS LARS1 LEF1 LIG4 MAFA MAGI2 MALT1 MAOA METTL6 MFSD8 MSH2 MTHFS MVK NDUFA5 NDUFS7 NEU4 NNT NOTCH1 NOTCH2 NUDT19 PAK4 PCK1 PDHA1 PGM2 PIGF PLA2G4A PLAT PLCB3 PMM2 PNPT1 POLD4 POLR1D POLR2F POLR2I PPA2 PPP3CC PPP3R1 PPP3R2 PRKAR2B PRKCA PRKCB PRKX PRPF19 PSMA1 PTCH2 PTGIR RAD51D RAF1 RARA RARB RDH8 RFXAP RHOA RIPK2 RPL4 RPS6KA6 RRAS2 SDS SEC61B SEPHS2 SFRP1 SHC1 SOCS1 ST6GALNAC5 STX7 TAF1 TAP2 TAS2R42 TNF TNFRSF8 TNN TUBB4A TYK2 TYR UGT1A7 UGT2B28 VAV1 VNN2 XYLT2 YARS2 ZIC2

Column: mmc1.xlsx-Tables1_Metabolic-related-Unnamed_7
Genes (159): ABCA6 ACADM ACAT2 ADCY5 ADCY6 ADRB3 ADSS2 ALAD ALDH2 ALDH3A1 ALS2 AOC2 AOX1 APOA2 ATP5MF B3GAT1 B4GALT1 BAD BHLHE40 C6 CA2 CACNB3 CACNB4 CALM1 CARD11 CCL5 CD28 CD80 CD86 CHST14 COMP COMT CREB3L4 CREBBP CTNNB1 CTSG CTSZ CYP27B1 CYP2C18 CYP3A4 DGKH DHRS3 DPM2 EGF EHHADH EIF4EBP1 ENPP1 EP300 ERCC5 EXOSC2 FCER1G FEN1 FLAD1 FN1 FPGS FUT7 FZD6 FZD7 GABARAPL1 GAD2 GADD45B GALNTL6 GLS2 GLUD1 GNB4 GNS GOT2 GP9 GSTT1 H2AC7 HERC1 HGD IFNA4 IFNA5 IGF1 IL21R ITGA11 ITGA4 ITGA9 KRAS LALBA LAMA1 LARS2 LEF1 LPCAT4 MAP2K4 MAP3K20 MBOAT2 MDH2 METTL2B MMP2 MT-CYB MTFMT MYD88 NEU2 NGEF NLGN1 OR2M2 PAK2 PALS1 PAX6 PDHA1 PDHA2 PFKFB4 PFKM PGM2 PIAS3 PLA2G3 PLA2G5 PLCB4 PML PMVK POLE3 POLR2J PPARGC1A PPP1R14A PPP3CC PPP3R1 PRKCA PRKCB PSMD4 PTGER3 RARB RFC3 RFC4 RFXAP RPL5 RRM2B SCP2 SEC63 SERPIND1 SHC1 SLC2A4 SLC33A1 SNRNP27 SPHK2 ST3GAL1 ST3GAL2 STAT1 STX6 SULT1A1 TACR3 TAF9B TAP2 TAS1R2 TNF TNFSF10 TP73 TRDMT1 TUBB4B UGT1A5 UPP2 UXS1 VNN1 WARS1 WASF1 WNT9B XRCC2 YOD1

Column: mmc1.xlsx-Tables1_Metabolic-related-Unnamed_8
Genes (163): AARS1 ACADM ACAT1 ACAT2 ADCY6 ADRB2 ADSL AKR1C3 AKR1D1 ALDH1B1 ALDH2 AMT AOC2 AQP4 ATG12 ATP2A1 B3GAT1 B4GALT3 BAD BIRC3 BUD23 CACNB4 CACNG8 CALM1 CCL11 CCL2 CCL3 CCL4 CCL5 CD28 CD36 CD38 CD86 CDKN1A COXFA4 CPS1 CREBBP CRYL1 CTBP2 CYP1A2 CYP2C18 DHCR24 DNMT3A DNTT EIF4G3 ELOVL2 ERBB2 FGF6 FMN2 FN1 FUT2 FUT6 FXYD2 FZD7 FZD8 GALNT13 GATM GGT6 GLS GSTP1 GSTZ1 GTF2A1L GTF2H5 H2AC25 HEMK1 HES1 HNRNPA3 HPRT1 HYAL4 IFNA2 IFNA4 INHBA ITGA9 ITGAM JMJD7-PLA2G4B JUP LEF1 MAP3K5 MBL2 MBOAT1 MBOAT7 MDH1 MDM2 METTL6 MGAT5 MIOX MSH6 MT-CO2 MTOR NAGPA NDST1 NDUFS7 NEU1 NEU2 NR1D1 OR2M7 PANK1 PDHA2 PEX16 PFKL PFKM PGM2 PIGQ PLA2G12B PLA2G2E PLA2G3 PLA2G4B PLA2G4E PLCB3 PLOD2 PMM1 POLD4 POLE3 POLR3D POMP PPP3R1 PPP3R2 PRKAG2 PRKCA PTGIR RAD51 RCHY1 RFC2 RFC5 RFX5 RICTOR ROCK1 RPL32 SEMA4C SH2D1B SH2D2A SIPA1 SKIC2 SLC2A1 SLC2A2 SLK SMS SPDYA SPR SRPRB ST3GAL5 STMN1 STX1A SULT2B1 TAP1 TAS1R1 TJP2 TJP3 TNFSF10 TUBA1A TUBB3 TYR UGDH UGT1A5 UGT1A6 VANGL1 VARS1 VWF WARS1 WNT9A XDH XIAP YOD1

Column: mmc1.xlsx-Tables1_Metabolic-related-Unnamed_9
Genes (167): ABCA5 ABL1 ACAT2 ACOX2 ACTN4 ADH1B ADRB3 AGT ALDH1B1 ALDH2 ALDH3A1 ALOX15 ALPL AMDHD2 ASL ATP5PO BAD BCAT1 BHLHA15 BIRC3 BLM C5 CA3 CACNG1 CALM1 CCL2 CCND1 CCS CD28 CD34 CD8A CDA CDO1 CHAT CHSY1 CPOX CREB3L1 CRY2 CTBP1 CYP2C18 CYP3A4 CYP4A11 DNMT3B ELK1 EPN2 EPX ETV7 F3 FADS1 FADS2 FARSA FBP1 FCER1G FDPS FGF5 FUCA1 FUT1 FUT5 GCNT3 GGT6 GK GLCE GLUD1 GRK3 GSTT2 H2AC8 HAL HAO2 HLA-G HSD17B10 HSD17B7 HSPG2 HYAL1 IDO1 IFNA1 IFNA2 IFNA5 IFNG IGF1 IGF2R INS ITGA4 ITGAL JMJD7-PLA2G4B KDELR3 KLRD1 LDHC LEF1 LRP2 LSM6 MAP2K2 MAP2K4 MBD4 MDH1 MGAM MIOX MSH3 MT-CYB MTHFD2L MTMR6 MTMR7 MTOR MYH13 NOD1 NOTCH1 NT5M OR2T33 OXTR PAK4 PANK4 PDHA2 PFKL PGD PIGH PIKFYVE PLA2G3 PLA2G4B PLA2G6 PLCB4 PLOD1 PLPP3 PML POLD4 POLR1D POLR2I PPP3CC PPP3R1 PPP3R2 PRKCA PRKCG PRKX PSMD6 PTGIS PTK2 RAF1 RHOA ROCK1 RPA1 RPN2 RPS10 RPS6KA5 RRAS2 RYR2 SDS SEMA4A SLC2A1 SOCS5 SRP19 ST3GAL1 ST3GAL2 STON1 STX11 SUOX TALDO1 THBS4 TNF TNFSF8 TPI1 TRPM5 TSHR TYMP TYMS UGDH XIAP XRCC5 XRN2 ZMAT3

Column: mmc1.xlsx-Tables1_Metabolic-related-Unnamed_10
Genes (170): ABCB8 ACAT1 ACAT2 ACSS1 ADAM17 ADCY7 ADH1C ADO ADRB2 AGTR1 ALDH7A1 ALOX12B AOC3 APOA1 ARSG ASIC2 ATG12 ATP6V0A1 B4GALT2 BCAT2 BLVRA BPNT1 BRAF CA4 CALM1 CAT CCL4 CD274 CD36 CD8B CEBPA CHPT1 CHST11 CKMT1A COMP COMT CREBBP CSNK1E CSNK1G1 CTTN CYP2D6 CYP7A1 DGAT2 DHFR EIF2AK3 EME1 ERBB2 ERCC2 EXOSC5 F5 FADS2 FAR2 FCER1G FCGR1A FH FUCA2 FUT4 FZD1 FZD9 GALNT10 GLS GNPDA2 GRK2 GSTO1 GSTT1 GUSB GYS1 HAGH HARS1 HERC2 HEXB HIBCH HK2 HNF1B HNMT HS3ST3B1 HSD3B7 HYAL2 ICAM1 ICOS IFNA1 IFNA4 IFNG IGF1 IGF1R IGFBP3 IL1B IL23A INPP5A JUP KLRC1 LCMT2 LDHC LPCAT1 MAP2K2 MAP3K20 MAP3K5 MAPK9 MCEE MGAM MMP2 MS4A2 MSMO1 MT-CO1 MTMR6 MTOR MYD88 MYL7 NADSYN1 NEU1 NRG1 NUMB OGG1 OR4F5 PDGFD PDSS2 PGF PGP PIGO PIWIL3 PLA2G10 PLA2G2F PLA2G4E PLA2G6 PLCB4 PLXNC1 POLA1 POLD4 POLR2J POLR3K PPP3R1 PPP3R2 PRKCB PSMD7 PTPN6 PTS RAB11A RAD50 RHOA RIPK1 RPL34 RPS6KA6 RYR2 SCNN1G SLC38A3 SMC1B SOCS2 SPHK1 SRP54 ST3GAL1 STAMBP STT3A STX16 TBP TKT TMLHE TNF TNFSF13 TNFSF9 TNN TPI1 TSHB TXNRD1 UGDH UGT2A1 UPB1 USP39 VASP VEGFA XIAP

Column: mmc1.xlsx-Tables1_Metabolic-related-Unnamed_11
Genes (172): ABAT ABCA10 ACADVL ACAT2 ACE ACER2 ACOX3 ACTN1 ADCY5 ADCY7 ADH1B ADH4 ADIPOR2 ADRB1 AGA AGPS AKR1C3 AKT1 ALDH2 ALPI ANAPC1 AOC3 ARAF ARHGEF7 ASL ATG4B ATP1A1 ATP6V0A1 ATP6V1G2 B4GALT4 BAD BRAF CACNG8 CCL3 CCL5 CD28 CDK1 CHPF2 CHST13 CLCA4 COX8C CREB3 CREBBP CRHR1 CTF1 CXADR CYP11A1 CYP27A1 CYP4F2 CYP7A1 DDC DDX42 DGKZ DPYS DYNLL1 EHMT2 ELOC EPB41L3 ETV6 FADS2 FBP1 FCER1A FCGR2C FDFT1 FN1 FUT3 FXYD2 FZD4 GADD45G GK2 GLS2 GMDS GNMT GP5 GSTA5 GTF2A1 GUSB GYS2 H2AC21 HADHA HEXB HK1 HK2 HLA-C HNF4G HRH4 HS2ST1 IARS1 ICA1 IFNA1 IFNA2 IGF1R IL4I1 IMPDH1 INPP5B ITGA3 JMJD7-PLA2G4B LBP LEF1 LMNA MAP2K2 MAP3K1 MAPK10 MAPK9 MGAT3 MLH1 MS4A2 MTHFD1L NAGA NKX3-1 NME6 NUDT12 OXCT1 P2RX4 P4HA2 PAH PAK2 PAPSS1 PDCD1LG2 PDE1A PHPT1 PIGG PLA2G2E PLCB4 PML PMS2 PMVK POLE3 POLR2J POLR3GL POLR3K PPP3CC PPP3R2 PRDX5 PRPF19 PSEN2 PSMA5 PTDSS1 PTK2 PTPN6 RFC4 ROCK1 RPA1 RPA3 RPS11 RRM2B SARS2 SCNN1B SDHD SEC61G SERPINA1 SHMT1 SKIC3 SOCS3 SOD1 SPAM1 ST6GALNAC1 TAP1 TBKBP1 TCF7L1 THBS4 TNFSF13B TOMM40L UGT2A1 UGT2B28 ULK1 UNG VAMP1 VAV1 WNT2B WNT3A XRCC6

Column: mmc1.xlsx-Tables1_Metabolic-related-Unnamed_12
Genes (168): ABCD4 ABLIM3 ACAA2 ACAT1 ACAT2 ACHE ACOX3 ACY3 ADGRB1 ADH1B ADH5 ADRA2C ADSS2 AGTR2 AIM2 AKR1C3 AKT2 ALDH6A1 ALDH9A1 AMACR ANAPC1 ANAPC10 APC2 ARPC4 ATM ATP2A3 ATP6V0B ATP6V1G2 BLVRB BRAF BUD23 CACNA1A CACNG6 CACNG8 CCL27 CCL4 CETN2 CHST15 CHST4 CLOCK COASY CTSW CYP2C18 DAD1 DCTN2 DHDDS DVL3 EHHADH EIF4EBP1 ELOB FADD FCGR1A FGF3 FMO4 FUT2 FZD8 GALNT9 GLA GLUD1 GLUL GOT1 GRIN1 GRM1 GSTZ1 GTF2B H3C14 HADH HGSNAT HK1 HK2 HLA-B HLA-C HLA-DMB HMGCL HS6ST2 HSPA5 ICOS IFNA1 IFNG IGF1R IKBKB IL4I1 IMPDH2 INPP4A INPP5A INPP5D INS IRAG1 ITGA2B ITGA4 ITGA9 JUP KDELR2 LMNA LSM6 MAN2C1 MAP2K1 MAP3K3 MAPK10 MECOM MGST2 MT-CO3 MTHFD1 MTHFD1L MTMR1 MTOR MYH13 MYH14 MYL7 NCBP1 NKX6-1 NOD1 NT5C1B OGDH OR52K1 PAPSS2 PECR PFKFB3 PIGZ PIWIL2 PLA2G6 PLAUR POLD3 POLR1B POLR1D PPP3CC PRKAA2 PRKAG2 PRKCA PRKCD PRKCG PRKDC PSEN1 PSMD8 RAC2 RAD51 RARS2 RFC4 RHEB RIPK1 ROCK1 RPS12 RPS6KA6 SC5D SCNN1A SHC4 SHMT1 SLC27A1 SMS SNAI1 SPDYC ST8SIA1 STAM STIP1 SULT1A2 TACR3 TAF4 TGFA TKTL2 TNF TNFSF14 TUBB2A UGCG UGT1A9 UXS1 VAMP3 VEGFC WNT11

Column: mmc1.xlsx-Tables1_Metabolic-related-Unnamed_13
Genes (167): ABCA3 ACAA2 ACAT1 ACP1 ACSL6 ACSS1 ADH1C ADRB1 ALDH1A3 ALDH2 ALDH3A2 ALDH7A1 AQP3 ATP1A3 ATP1B2 ATP2A2 ATP5PO ATP6V0B ATR B3GALNT1 B3GALT4 B3GAT3 B4GALT7 BAD BDH1 BMAL1 BNIP1 BRAF CA8 CACNG6 CARD6 CD14 CES2 CHST12 CKB CLTCL1 COL4A6 COX5B CRH CX3CR1 CYP2C18 CYP7A1 DAPP1 DCLRE1C DCXR DEGS2 DGAT2 DGKE DIAPH1 DPYD ERBB2 EXOSC3 F7 FCER1A FCSK FGF4 FUT1 FZD6 FZD9 GALNS GALNT7 GCAT GNPNAT1 GP9 GPAA1 GPT GRIN2A GSTP1 GTF2A2 H2AC19 HAO2 HHIP HK2 HK3 HLA-B HLA-C HLA-DMB HNF1A HSD11B2 ID1 IGF1R IKBKB IL15RA IL21R IL4I1 IMMP2L INPP5D INPPL1 ITGA3 ITGA9 ITGAL ITPR3 JMJD7-PLA2G4B KIR2DL2 KMT5A LAP3 LDHB LGMN LIG1 LIPA MAN2B2 MAP2K1 MAP2K2 MAP3K4 MAP3K8 MGAT2 MTHFD1 MVD NARS1 NCF4 NLN NRF1 NT5C3A OR52I1 P2RX5 PAFAH1B3 PAK4 PCNA PDGFRB PDPK1 PGD PGF PHYH PIP5K1A PLA2G10 PLA2G2C PLA2G2E PLA2G3 PLCB3 PNPT1 POLD3 POLR2K PPP3R1 PPP3R2 PRDX6 PRF1 PRKAA1 PRKCD PRPS2 PSMA4 PTCRA PTGES2 PTK2 PTPRN2 RAC3 RFC5 RNASEH2B RPL36AL RRAS2 RYR2 SCD SCD5 SDHB SF3B1 SIKE1 SPRY4 ST3GAL3 TLR6 TP73 TRMT11 UBE2S UGT1A5 UNG VEGFB WASL WNT10B WNT9B

Column: mmc1.xlsx-Tables1_Metabolic-related-Unnamed_14
Genes (162): ABCB11 ABL1 ACADM ACP2 ADH1A ADH1B ADH1C ADH4 ADSL AFMID AGK ALG12 ALOX15B AMPH ANAPC1 ANAPC7 ARSA ATP2A2 ATP6V1G3 B4GAT1 BRAF C9 CA14 CACNA1B CACNG6 CACNG7 CCL13 CCL5 CEL CHST7 COMP COX4I1 CREB3 CREB3L1 CYP8B1 DCTN2 DDO DGKZ DVL2 ENOPH1 ENPEP EXOSC1 FGD3 FGF1 FOXA3 FUT8 FZD7 GABARAPL2 GALT GCNT4 GFPT1 GRM1 GSTZ1 HADH HADHA HEXA HGS HIF1A HK1 HLA-B HLA-C HLA-DMA HLA-DMB HMGCR HS3ST1 HSPA1A ID2 IDH3A IDUA IFNA1 IFNA17 IGF1 IGF1R IHH IKBKB IL15 IL22 IL7R ILK INPP5B ITGA11 KCNJ1 KIR2DL3 KITLG LARS2 LDHB LDHC LGMN LY96 MAGOH MAP2K1 MAP2K2 MAP2K4 MAP3K4 MAP3K7 MAPK11 MARS2 METTL2B MGST1 MMP9 MT-CO2 MTR MYD88 MYH1 NANS NEIL1 NEU3 NMRK1 NOS3 NRCAM OR51D1 PANK2 PDPK1 PFKFB2 PGF PHGDH PIGU PIM2 PIWIL1 PLA2G10 PLA2G2D PLA2G2E PLA2G6 PLAU PLCB4 POLR2J2 POLR2K POMC PPP3CC PRKCE PSMA3 PSME3 PTK2 RAC2 RAD50 RBKS RFC5 ROBO1 RPA1 RPA2 RPEL1 RPS13 RXRB SCD SEC61A2 SERPINB5 SLC4A4 SMC1B SNW1 ST8SIA5 STX3 SULT1E1 SYNJ2 TACR1 TAF11 TAT UBE2O UCKL1 UGT1A9 UROS VAV2 WASF2

Column: mmc1.xlsx-Tables1_Metabolic-related-Unnamed_15
Genes (169): ABCD3 ABL1 ACP5 ACSL6 ACSM1 ADA ADCY3 ADCY5 ADH5 ADRA2A ADRB3 AKT1 ALDH3B1 ALDH7A1 ALDOA ALOX15 APH1A ARPC5 ATIC ATP1A2 ATP1B3 ATP2A2 ATP6AP1 B3GALT6 BCAT1 BCO1 BHMT BRCA2 CACNG7 CASP1 CCL11 CCL4 CDC40 CHP2 CHST6 COL4A1 CPA3 CREB3L1 CREBBP CTSG CTSS CTTN CXCL8 CXCR2 CYP2S1 CYP39A1 DDC DGKD DHDH DHODH DMGDH DOCK2 ECHS1 EDC4 EIF4EBP1 ETNK1 F10 FADD FARSB FGF2 FZD1 G6PC2 GALNT11 GBA3 GCNT2 GLUD1 GPT2 GRB2 GRIN2B HACD1 HADHB HCCS HEXA HEXB HK1 HLA-B HLA-DMA HLA-F HNF4A HS3ST3B1 HSD11B1 HYI IBSP ICOSLG IDI1 IFNG IKBKB IL9 INS ITGA2B ITGA4 ITGAM ITPR3 JAK1 JMJD7-PLA2G4B LDHD LY96 MAP2K1 MAP2K2 MAP3K8 MAPK9 MCEE MDM2 MGST3 MIF MLH1 MT-ATP6 MT-CO1 MTMR1 MYH14 NCF2 NDUFS7 NME6 NOS2 NRAS NT5C1A OGDH OR2J2 OXA1L PCNA PDPK1 PGAP1 PGF PIK3C3 PIP4K2B PLA2G10 PLA2G2A PLA2G3 PLA2G4B POLE2 POLR2L PPP3CC PSMA2 PTPN6 RAC2 RAD23B RBL2 RIPK1 RPA1 RPA3 RPL35A RPRM RPS6KB1 RXRB RXRG RYR2 SCLY SDHC SENP2 SETMAR SLIT2 SMO SPHK1 TAF12 TAS2R5 TGFA TKFC TM7SF2 TUSC3 UBE2M UCP1 UGDH UGT2B11 UPB1 UST VAMP2 VPS37C WNT9A WNT9B

Column: mmc1.xlsx-Tables1_Metabolic-related-Unnamed_16
Genes (164): AARS2 ABCA2 ACAA1 ACO2 ADCY4 ADH1C ADH7 ADRA2B AGPAT3 AGPS AHCYL1 AKT1 AKT2 ALDH3B2 ALDH7A1 ALDH9A1 ALDOC ANAPC11 ANAPC5 ANAPC7 AP4S1 ATP1A4 ATP2A3 ATP6AP1 B3GNT3 BAD BAX BCAT2 BRAF CA9 CACNG7 CACNG8 CCL13 CCL8 CCND1 CD34 CD36 CD40LG CFLAR CGA CH25H CHP2 CHST13 CLDN20 CNOT3 COL4A2 CREB3 CXCL8 CYB5R3 DBI DDO DGKE EXOC7 F9 FCGR1A FGF21 FZD3 FZD4 FZD8 GCNT1 GLA GLS GOT2 GRID2 GRM1 GSTA3 GSTO1 GUSB H3Y1 HADHA HADHB HAGHL HEXA HK2 HK3 HLA-A HLA-C HLA-DMB HLA-E HMGCL HS3ST2 HSD17B2 IDH2 IFNA21 INPP4A INS IRAK4 ITGA3 ITGA4 JMJD7-PLA2G4B KAT2A LEF1 MAN1C1 MAP2K1 MAP3K8 MAPK10 MAPK9 MAS1 MSH6 MT-CYB MTHFR MTMR2 MVB12B MYH15 MYL12A NAA80 NDUFS7 NKX2-2 NOS1 NSDHL OGDH OR8I2 PAFAH2 PARP4 PARVG PDPK1 PFKFB1 PIGT PIP5K1B PLA2G12A PLA2G4A PLA2G4B PLCD3 POLD3 POLR1D POLR3H PPM1D PPP3R1 PRKCG PSMF1 PTK2 PTPRJ QPRT RAC3 RB1 RBX1 RDH10 ROBO2 RPA2 RPA4 RPL37A RPS6KB2 RPTOR RXRA SEC11A SF3B3 SGPL1 SGSH SHC4 SHMT2 SOD1 SPIRE2 STX10 TAF5L TGFA TPH1 TPMT TUBA1B UBE2Q2 UCHL1 UGT2A1 UGT2B11 WNT10A WNT9A

Column: mmc1.xlsx-Tables1_Metabolic-related-Unnamed_17
Genes (151): ABCC2 ABL1 ACOX1 ACSS1 ADAM17 ADH1A ADH4 ADSS1 AKR1B10 AKT1 AKT2 ALDH3A2 ALDH9A1 ALDOB ANAPC5 AOC3 ARPC4 ATG5 ATP1B1 ATP1B2 AWAT2 B3GALT5 BAD BAX BID BRAF CA1 CACNA1A CACNG6 CARD8 CCL7 CD19 CD276 CD40 CDK1 CDO1 CFTR CHAD COX8C CPEB1 CREB1 CREBBP CSGALNACT2 CUL1 CXCR1 CYP26A1 CYP3A43 CYP4A22 DBH DBT DDB2 DGKD DPM2 DVL1 ERBB2 FLCN GALNT8 GANC GFPT1 GGT7 GNAT3 GOT2 GRIN2C GSTM1 GSTP1 GUSB H4C9 HADHA HEXB HLA-A HLA-B HLA-DMA HLA-DPA1 HLA-G HS6ST1 HSD17B3 IDH1 IFNA6 IFNG IL12B IL17RB IL1B IL4I1 ITGA2B ITGA5 ITGB2 LAMP2 LEF1 MAP2K1 MAP3K1 MAP3K7 MAPK10 MAPK9 MME MT-ATP8 MT-CYB MYL6B MYL7 NAMPT NAT1 NEU3 NR1H3 NRAS ONECUT1 OR2D2 P2RX1 PARP3 PECAM1 PIGK PIKFYVE PIP4K2B PLA2G2A PLA2G2E PLA2G2F PLA2G6 PLXNA1 PNPT1 POLR1E POLR2L PPARG PRKACA PRKCG PRKCQ PTGS2 RBL1 RIPK1 RNASEH1 ROCK1 RPA3 RPA4 RPS15 RXRG SHMT2 SOAT2 SOD1 SPCS1 SPDYC SRR SRSF9 TACR2 TAF13 TFPI TGFB1 TPM2 TREH UGP2 UGT2B10 VAMP7 WASL WNT4 YARS1

Column: mmc1.xlsx-Tables1_Metabolic-related-Unnamed_18
Genes (156): ABCC11 ABL1 ABO ACIN1 ACO1 ACOT1 ACSL6 ACY3 ADH5 ADH6 ADH7 AGPAT4 AICDA AKT1 AKT2 AKT3 ALDH3A2 AMY1A APIP ARPC1B ARPC5 ARRB2 ATP1B3 ATP5PD ATP6AP1 ATP6V1F AVPR2 B3GAT2 BACE2 BAD BBOX1 BID CCL11 CCL3L3 CCL7 CD14 CD40 CES5A CRB3 CREBBP CSNK1G3 CXCL8 CYP21A2 DDC DPM1 DPYS ECHS1 F8 FBXO43 FCER2 FCGR3B FCSK FPGT FTMT FZD6 GALNT14 GGT5 GLS GLUL GNG13 GP5 GPR35 GPX7 GSTA5 GTF2IRD1 GZMB H6PD HADHA HLA-DMB HS3ST3A1 ICOS ICOSLG ID4 IL12B IL2 IMPA1 INPPL1 INS ITGA3 ITGA7 JAK3 JMJD7-PLA2G4B KIT LCT LDHB LMNA MAP2K1 MAPK10 MAPK11 MAPK3 MAPK9 MDM2 MDM4 MMP2 MT-CO3 MT-CYB MYC MYH1 NAGLU NARS2 NEDD4L NEUROD1 NME1-NME2 NOS2 NRAS NRG3 NT5C OR2D3 PARP2 PCCB PCYT1A PDGFD PDGFRB PGAM2 PIGY PLA2G10 PLA2G2E PLA2G2F PLA2G4A PLA2G4E PLA2G5 PLA2G6 POLD3 POLR2J3 POLR2K POLR3H PPP1R12A PPP3R1 PRKACB PSAT1 PSME4 PTK2 RAC3 RAD51C RB1 RFNG RNASEH2C RPA3 RPL37 RUFY1 RXRB SEC11C SHC4 SMPD4 SNAP47 SOD2 TG TP53 UBE4A UGT2B11 UGT2B7 ULK1 VAV1 WNT2B XRN1 XYLB

Column: mmc1.xlsx-Tables1_Metabolic-related-Unnamed_19
Genes (157): AASS ABCC6 ACLY ACOT7 ACYP2 ADH5 ADH6 ADRB2 AFMID AKR1B1 AKT2 AKT3 ALDH6A1 ALDH9A1 AMT AMY1B ARPC3 ARPC5 ATP1A4 ATP5PO B3GNT6 B4GALT3 BAX BHMT BRCA1 BTK CACNA1A CACNG7 CADM3 CASP3 CCL8 CCR9 CD14 CD40LG CDC14B CGA CLDN20 COL4A4 COX5B CREB3 CSGALNACT1 CYP2A13 CYP2C9 DGKH DPYD EDNRA ERO1A ETS1 F11R FCGR2A FLT3 FZD7 FZD9 GAD1 GALK2 GANAB GOT1 GRB2 GRIN2D GSTA4 GSTO1 GYPA HEMK1 HEXA HIBCH HIF1A HK3 HLA-A HLA-DMA HLA-DPB1 HSD17B1 IFNA7 IL1B IMPA2 INS IRAK4 JAK2 KHK KLKB1 LAPTM5 LEF1 MAP2K1 MAP2K2 MAPK10 MAPK14 MAPK9 MAT2B MCM4 ME1 MEFV METTL2B MGST2 MMP1 MPV17L MRE11 MYL7 NANP NCF4 NDST2 NDUFA2 NFAT5 NMNAT3 NOS3 OR4K13 P4HA1 PARN PDE11A PDGFRB PIGL PIK3R4 PLA2G10 PLA2G12B PLA2G1B PLA2G5 PLXNA2 POLA2 POLB POLD3 POLR1A PRKACG PRKCG PSME3 PTPRF PTPRN RAB5A RAC2 RB1 RBPJ RET ROCK1 RPA2 RPEL1 RPL38 RPS6KA2 RXRA RXRG SEC22B SGMS1 SHH SMAD3 SMAP2 SMC1A SPCS2 TAF9 TAS2R3 THRB TPM1 TUBB4A TXNL4A UGT1A9 UGT2B10 UGT2B4 VASP VAV1 VAV2 VTN WNT11

Column: mmc1.xlsx-Tables1_Metabolic-related-Unnamed_20
Genes (155): ABCC3 ACER3 ACOX1 ACSL6 ADH1A ADH1B ADRB1 AKR1B1 AKT1 AKT2 AKT3 ALG1 AMY1C AOC1 AP1S3 APEX1 ARRB1 ATG7 ATP1B1 ATP1B2 ATP2A2 ATP6V0A4 AWAT2 AXIN1 B4GALT2 BID BLNK BRAF BRCA2 C1D C1GALT1 C8A CCL7 CD14 CD22 CHP2 CHST3 COX4I1 CR2 CREB3L3 CXCL8 CYB5R1 CYP19A1 CYP1A1 DMD DTX1 ECHS1 EDN1 EHHADH ERBB2 ERBB4 ETS2 FBP1 FCGR3B FLT1 FOXA2 FZD8 G6PC1 GAD1 GAD2 GLDC GNA12 GPX6 GRIN1 HAL HK1 HLA-A HLA-DMA HLA-DPA1 HLA-G HMGCL IARS2 IDS IFNA17 IFNA8 IKBKB IL13 IL1A INPP5D ISG15 ITGA2B ITGA4 ITGA5 ITGB1 JMJD7-PLA2G4B LCMT2 LDHAL6B MAP2K2 MAP2K3 MAP3K14 MAPK11 MAPK12 MAPK3 MAPK9 MAT1A MDH2 MDM2 ME1 MGST1 MLYCD MMAB MMP1 MT-CO2 NCF2 NDST4 NDUFA3 NOS2 NRAS OR4K2 PCNA PGAM1 PIGV PIP5K1A PLA2G12B PLA2G2A PLA2G4B PLA2G6 PLXNB3 PNLIPRP2 PNP POLD3 POLE2 POLR2K POLR3C PRICKLE1 PRKCG PRPS1L1 PSMB10 PTK2 RASSF1 REC8 RPA2 RPL14 RPS6KA3 RXRB SEC62 SH2B1 SHC4 SMC1A SPI1 TAF10 TAS2R9 TCERG1 THBS4 THPO THRA TIAM1 UGT2A3 UPRT VAMP4 VAV2 VCAM1 WASF1 WNT1 WNT10B

Column: mmc1.xlsx-Tables1_Metabolic-related-Unnamed_21
Genes (154): ABCC9 ACYP1 ADH1A ADH1B ADRB1 AKT1 AKT2 AKT3 ALDH1A3 ALDH3A2 ALDH7A1 ALDH9A1 AMY2A AQP1 ARNT2 ARPC1B ARSB ASNS ATP1B3 ATP5PO ATP6V0A2 ATP6V0A4 AXIN2 BAX BRAF CANT1 CD19 CD40 CD72 CDC14A CERK CHPT1 CHST12 CLTCL1 CREBBP CSNK1D CTBP2 CTSK CXCR4 CYP17A1 CYP1A2 CYP26C1 DLD EMD FECH FLT1 FLT4 FMO1 FPGT GALNT18 GK GNA11 GOT2 GRIN2A GSTA5 GSTM4 GTF2H2 H3-4 HADHA HAO1 HLA-DQA1 HLA-F HS6ST3 HSD17B12 HSPA1L HSPA5 ICOS IFNA10 IFNA17 IFNA21 IKBKB IL1R2 ITGA4 ITGA7 ITGB1 IVD KARS1 KRAS LCMT1 LEF1 MAP2K1 MAP2K2 MAP3K7 MAPK10 MAPK11 MAPK12 MAPK13 MAPK9 MASP1 MCM3 MGAT4A MT-CO1 MTMR2 MYH15 NDUFA1 NFAT5 NFKB1 NMNAT2 NRAS NSF OR2AK2 P2RX3 PAPOLA PAX4 PCCA PIGB PIK3R3 PIP5K1B PLA2G2E PLA2G2F PLA2G4A PLA2G4B PLXNB1 PNLIPRP1 POLD1 POLL POLR2B POLR2L PRKAG3 PRPS1 PSMB9 PTGS2 PTH2R RAD23A RAET1E RB1 RBL2 RPS15A RPS6KA5 RPS6KB1 RXRG SCIN SHC4 SMO SPCS3 SPIRE1 SSBP1 ST3GAL4 STAT5B SYNJ2 TAS1R3 TAT TNFRSF17 TP53AIP1 TPR TUBB4B U2AF2 UBE2K UGP2 UGT1A4 UGT2B7 UROC1 VAMP8 WNT10B

Column: mmc1.xlsx-Tables1_Metabolic-related-Unnamed_22
Genes (150): ABCG2 ACSM3 ACTN4 ADH1C ADRB1 AGXT AHCYL1 AK1 AKT1 AKT2 AKT3 ALDH3A2 ALDH7A1 ALDH9A1 ALDOC ALG10B AP4B1 ARPC3 ATP12A ATP1A4 ATP1B4 ATP6V0D1 AXIN1 B3GAT3 B4GALT4 B4GALT7 BCKDHB BRAF BTRC C7 C9 CA13 CACNA1D CASP3 CBS CCL25 COX8C CXCL14 CYP11B2 CYP1B1 CYP2C19 CYP3A7 DCTN5 DDX6 DERA DTX2 DUSP16 FAU FGFR1 FMO2 FZD9 GALNT12 GAMT GGCT GK2 GNA11 GNA13 GRIN2B HACD2 HEXB HK2 HLA-DQA2 HLA-E HMOX1 HSD11B2 HSD17B4 HSPA1B IFNA13 IFNA21 IFNA6 IKBKB IL12B IL7R ISYNA1 ITGA3 ITGA4 ITGA5 JAK1 LAP3 MAP3K1 MAPK10 MAPK11 MAPK13 MAPK3 MBOAT1 MCM6 MDH1 MDM2 MGST2 MLST8 MT-CO2 MYL12A NFKB1 NFKBIB NME4 NOS1 NRAS NT5E OR4N5 PAK6 PCNA PDX1 PGM1 PIGX PIP4K2B PLA2G10 PLA2G2A PLA2G2C PLA2G5 PLA2G7 PNLIP POLD1 POLD2 POLR3A PRNP PSMD2 PTH1R PTK2 PYGB RAB23 RAC2 RAG2 RBM17 ROCK1 RPA4 RXRA SEC61A1 SEMA3G SIGLEC1 SKP1 SMAD4 SMPD2 SMS SNCAIP SOS1 STAM STAT5A TAF7 TAS2R1 TGFA TNFSF11 TRMT11 TUBB3 UBE2D4 UGT1A1 UGT2B11 UGT2B4 ULBP3 WARS2 YKT6

Column: mmc1.xlsx-Tables1_Metabolic-related-Unnamed_23
Genes (150): A2M ABCC4 ACAD8 ACTG1 ADH4 AGMAT AHCYL2 AKR1B1 AKT1 AKT2 AKT3 ALDH3A2 ALDH3B1 ALDH7A1 AOC1 AP3B1 APAF1 APOA5 ASMT ATP1B1 AVP AXIN2 B3GAT2 BAX BID BRAF C9 CACNA1E CADM1 CASP6 CD79A CHP2 CRAT CSNK1A1 CTBP1 CTH CYP11B1 CYP2C8 DCP1A DGAT1 DLAT EDNRB EMD ENPP7 ERBB2 EXO1 FCGR3A G6PD GAD2 GALNT2 GLUL GRB2 GSTM3 GTF2H1 HEXA HK3 HLA-A HLA-DPB1 HLA-DQB1 HMOX2 HSD11B1 HSPA2 IAPP IFNA14 IFNA6 IFNA7 IL12A IL23A INPP5J IQGAP1 ITGA11 ITGA2B ITGB1 ITPR3 KCNB1 KCNQ1 KMT5B LDHAL6B MAML1 MAP2K1 MAP2K2 MAPK11 MAPK13 MCM5 MDM2 MGST1 MGST3 MME MMP9 MSH6 MT-ATP6 MT-CO1 MTAP MUS81 NADK NFKBIA NFKBIB NME1 NME1-NME2 NRAS OR2L3 PFN1 PIGA PIWIL4 PLA2G2D PLA2G2F PLA2G6 POLD2 POLR3G PRKCG PRKX PRPF38B PRSS3 PSMD3 PSPH PTGS2 PYGB PYGM RAC3 RAG1 RAPGEF1 RB1 RBL1 RELN RPA4 RPSA RXRA SCIN SLC9A3 SNAP23 SPP1 SRP72 ST3GAL3 STT3B TACR1 TARS3 TCF7 TGFB2 THY1 TNFRSF17 TNFRSF1B TP53I3 TPM2 TPO UBOX5 UGT1A1 UGT2A3 UGT2B17 VAV1 WNT4
